Source: Rummagene, which extracts columns of genes from supplementary tables. Genes are given as human symbols even where the study used another organism, and not in the table's order.

Genes (65): PNMA8B, CDC27, TUBG2, ARHGAP5, FBN3, RGSL1, ZSCAN31, PCDHA6, MUC16, SAG, MMP9, PARP4, KRTAP9-8, SP6, KHDC3L, MUC5B, FRG1, FLG, LRRK2, USP8, CUBN, NEB, IFITM3, SPMIP7, ZNF488, CHUK, SNAPC4, FAM185A, GOLGA6L2, OBSCN, IGFN1, SLC28A1, KRTAP4-11, STEAP2, HELZ2, NBPF8, KLHDC9, KIR2DL1, MACF1, OR7C1, MUC2, PKD1L2, ACCS, STEAP1B, TNS1, ZFYVE9, MUC4, RP1L1, FAM186A, NEBL, CX3CR1, KIR3DL1, MUCL3, KIF20B, TTN, EBLN1, KMT5A, TSBP1, DDX11, FAAP24, UGT1A6, ZNF28, PEAK1, ZNF208, CFAP46
Column: 13048_2022_983_MOESM2_ESM.docx-0-Gene_Symbol
Caption: of mutated genes were unique to each case, including 666/730 (91%) in Case 1, 88/11**2**  Additional file 2

Paper: PMC9059396
